Paper: PMC3472561
Source: Rummagene, which extracts columns of genes from supplementary tables. Genes are given as human symbols even where the study used another organism, and not in the table's order.

Column: jid2012184a.nxml--Unnamed_1
Caption: control population of healthy individuals; increases ranged from 1.25-fold to >3.5-fold (P-values of 10−5–10−50; **Table 4**)  Increased expression of 12 proteins, as detected by serum and gene microarray assessments, in psoriasis patients (n=146) versus a control population of healthy individuals (n=162)SymbolS100A12ACPPCCL22IL1RNTNPO1CCL2VEGFAICAM1IL15TNFRSF1BTNFCXCL5
Genes (43): FABP7 NTRK2 BCAR3 THRSP FARP1 SNRPN RUNX1T1 C14orf132 GSTA3 TLCD4 CCL27 WFDC3 WIF1 HSD11B1 MUC7 BTC HMGCS2 APOC1 HAO2 WDR72 ERBB4 PAMR1 PM20D1 CLDN8 SLC14A1 ROPN1 SCGB2A1 KRT18 GAL TPPP PHYHIP KRT19 CUX2 ELOVL3 ZBTB16 HIF3A MAP6 ENPP5 BPY2 SLC60A1 MACROD2 MSMB FGFBP2

Column: jid2012184a.nxml--Real-time_reverse_transcriptase_PCR
Genes (48): CD69 ITGAM S100A7 SNCA NR1H3 CARHSP1 MX1 CXCL9 FADS2 ADAM10 SERPINB3 CCNA2 CTLA4 OASL CXCL10 CCNE1 CD209 TNIP3 CEBPD IL19 CCL18 CXCL11 S100P STEAP4 PMCH OAS2 IL22 NAMPT HERC6 NTRK2 IL1B JAK2 CD207 CCNB1 STAT1 MMP9 IVL KRT18 ITGAX APOC1 ACTA2 FADS1 KRT33A HPSE KRT73 MUC1 LPL KRT19

Column: jid2012184a.nxml--Unnamed_0
Genes (12): CCL22 ACP3 VEGFA S100A12 TNFRSF1B ICAM1 CXCL5 CCL2 IL15 IL1RN TNPO1 TNF
